Paper: PMC5266351
Source: Rummagene, which extracts columns of genes from supplementary tables. Genes are given as human symbols even where the study used another organism, and not in the table's order.

Column: kjp-54-6-711.nxml--Gene_name
Caption: as specified by the manufacturer, and then subjected to PCR using specific primer sets (**Table 1**)  Primer sequences used for real-time quantitative reverse transcriptase PCR (qRT-PCR) in this studyIL-1βNLRP1NLRP3NLRC4AIM2ASCCASP1NLRP6NLRP7NLRP8NLRP9NLRP10NLRP11NLRP12NLRP13NLRP14NAIPHPRT1
Genes (16): NLRP8, NAIP, NLRP12, NLRC4, NLRP13, AIM2, NLRP10, NLRP9, NLRP1, NLRP7, HPRT1, NLRP3, NLRP11, CASP1, NLRP14, NLRP6
